Gene lists read by software from the paper's tables and supplementary files (Rummagene). Names were converted to human gene symbols, whatever the organism studied; row order is not kept.

Genes (19): CCL2, CHI3L1, CXCL10, CXCL13, EGF, ICAM1, IL10, IL13, IL17A, IL2, IL5, IL6, IL7, MMP1, MMP3, TNFRSF1A, TNFSF13B, VCAM1, VEGFA
Column: 40744_2019_192_MOESM1_ESM.docx-1-Unnamed_0
Caption: Supplementary material 1 (DOCX 69 kb)

Genes (5): CCL2, CXCL10, CXCL13, ICAM1, VCAM1
Column: 40744_2019_192_MOESM1_ESM.docx-5-IL-8
Caption: Supplementary material 1 (DOCX 69 kb)

Paper: PMC7021851
